Paper: PMC12009321
Gene lists read by software from the paper's tables and supplementary files (Rummagene). Names were converted to human gene symbols, whatever the organism studied; row order is not kept.

Column: 42003_2025_8052_MOESM1_ESM.pdf-3-Marker
Genes (12): PECAM1, HHIP, MAFF, MEOX1, IL1R1, PDPN, CD68, RGS5, CD3D, IL1B, DNAH8, CD4

Column: 42003_2025_8052_MOESM5_ESM.pdf-3-Marker
Genes (13): PECAM1, DNAH8, MEOX1, IL1B, CD68, CD3D, CD4, RGN, HHIP, PDPN, IL1R1, MAFF, RGS5
